Source: Rummagene, which extracts columns of genes from supplementary tables. Genes are given as human symbols even where the study used another organism, and not in the table's order.

Genes (5): AR, IGFL2, IGFL3, IGFL1, IGFL4
Column: zbc18969.nxml--Gene_name
Caption: As sequence identity to the human IGFL genes are low (see **Table 1**)  Summary of IGFL identities and IGFLR1 interaction kineticsND, not determinedKDmIGFLIGFL1IGFL2IGFL3IGFL4

Paper: PMC3099712
